Source: Rummagene, which extracts columns of genes from supplementary tables. Genes are given as human symbols even where the study used another organism, and not in the table's order.

Genes (13): WFS1, PDX1, INS, ABCC8, INSR, BLK, GCK, NEUROD1, PAX4, CEL, APPL1, KCNJ11, KLF11
Column: 592_2025_Article_2544.nxml-Table_1-GENE_NAME

Paper: PMC12640318
